Paper: PMC7351614 (part 3 of 3)
Gene lists read by software from the paper's tables and supplementary files (Rummagene). Names were converted to human gene symbols, whatever the organism studied; row order is not kept.

Column: NIHMS1592411-supplement-1592411_SuppTable5.xlsx-Ext_Data_Fig_9h_-3-Unnamed_2
Genes (2231): SNRPC UBE2Q1 TRA2B PPP6C EPN1 RPL24 LARP4B PFAS RFC5 TMEM223 OSBP DNAJC7 TOMM20 PSMD4 NUDT21 PFKM HACD3 LBR PSMC3 SNRNP200 UBR4 TBCA HSPBP1 ZNF280C PWP2 STRBP EIF6 RBMXL1 NSUN2 SUCLA2 RAB24 RRAS2 EXOSC9 RPL6 ARPC2 RPL38 MRPL53 PITHD1 ELOC TWF2 HSPA14 PPP4R3A FAM50A SDAD1 GPI RNF20 HMOX1 TCERG1 TRIM28 USP9X PRKAG1 TBPL2 IKBIP ATL3 EIF5B METTL1 VIM AQR G3BP2 DNAJC3 HNRNPLL GLRX5 PTPN1 ARL6IP4 MRI1 SH3BGRL3 TUBA1C SHTN1 GRSF1 HSPE1 TOR1AIP1 RAP1B RANBP1 UBR7 UTP6 TRIM33 AKR1B1 MTMR1 PPIB RCN2 GAR1 TOMM70 MRPL39 ISY1 MYL12B CRYZ FIS1 SRSF2 THRAP3 TXNRD1 PPP1CB HUWE1 MCCC2 PRP4K STX5 GOLGB1 RAP1GDS1 IRF2BP2 MCM5 PCBP2 RBM12B GLUD1 RBM12 MKI67 RBM25 PDIA4 SCAF11 MIA3 DNTTIP2 DIABLO MRPL10 PPM1F WDR46 NUP133 DMAP1 RBPJ PUM1 RPL32 SAP18 SLC35B1 RPN1 KPNA3 POLRMT DHPS CORO1C SUPT6H PAFAH1B1 EIF2S2 PSIP1 TXNDC9 NUCB1 MTCH1 ATIC SMPD4 RPL27 CUL3 PAFAH1B2 ATP6V1D STIP1 PGM2 XPO1 PNP BAX IRS4 ECHS1 GINS3 QRICH1 PTPN11 RBM27 ZC3H4 CSK EMC6 UBE2C CTNNB1 HAGH AHCY CAPRIN1 SRP68 TLE3 SLC25A11 RAB1A NOC2L KRR1 CYB5B TSFM OLA1 SYAP1 NCLN ATP6V1E1 RBBP5 PAK2 TARDBP TRMT6 KLC2 SSB MRPS23 SAMM50 ATL2 PRMT3 SIRAL1 HCFC1 RPL17 NDUFAF2 APOA1 PRDX6 AGK HSPA4L GGH IPO9 ACLY PSPH EIF3F NPEPPS NEFM COPB1 NEK7 RPL35A RAB2A DHRS7 PSME2 AK6 FARSB HSP90AA1 PAFAH1B3 VAPA JAGN1 MYO1C AURKA PDS5A TPD52L2 PTRHD1 CSDE1 TXNDC12 CHID1 CYRIB PSMA1 PPP2CB CLIC1 DBNL PSMD11 TBL3 DNAJB6 RWDD1 DRG2 CLPB LARP1 DYNLL1 CCNB1 UBE2L3 EMC7 AFDN DNAJC9 DAG1 TSR2 SLC25A17 HADH TIGAR RPL21 SSRP1 RAN OPA1 TXNDC5 CDKN2C QKI ACADVL TLN1 RPL12 HDHD5 GABPA CCDC47 MPG DLAT OGFOD1 ZC3H15 SHMT2 COPS7B MMGT1 DCPS NUP107 CFL2 PPP4C DDX19A COX7A2L TAGLN2 NUCLEOLIN TACO1 LMAN2 SERPINB6 WDR5 DCTN4 GNB4 SNRPD3 PPIF AARS1 FUBP1 IWS1 ELAVL1 SPTBN1 PPP2R5E MRPL22 RPS15 ACTR3 PRKAR1A SF3A1 API5 TMEM230 METAP2 NPLOC4 RPP25L ELP2 DCTN1 SMARCC2 SH3GLB1 POLR2L ANXA6 HSD17B12 PKN2 SLC25A6 PTGES3 U2SURP CACYBP EBNA1BP2 EIF1 FTO MRPL57 PAF1 SEH1L LYPLA1 HSD17B10 NCK1 RORA TELO2 SSR4 ARL2 AAMP VDAC2 NOL6 VPS26C ATP5F1B MCFD2 SEPTIN11 EXOSC10 CCT8 DERL1 USP1 DNM1L SNRPA YTHDF3 NELFA MED4 SUPT5H PFDN6 TOMM22 MCTS1 DSTN KIFC1 MRPS17 LSM3 CHD1L ILF3 COTL1 EMG1 RPL26 RFC2 TRNT1 SEC23B GYG1 CSNK2A1 MYBBP1A AHNAK IGF2BP2 DHCR7 ZNF629 AKAP8L ATP5MC1 ELOB MACROH2A2 MRPL45 FLII HADHA ATP5F1C USP7 SLC7A5 PDIA6 CDC27 RPRD1B LUC7L2 ACO2 AAR2 BPNT1 GANAB NSL1 PLD3 SDHB NDUFA6 RPS21 LAP3 P4HA1 EXOSC2 RPF2 PYGL RRP1 XPNPEP1 SRP14 SOD2 TXNL1 PRPF6 H2AC20 MSH6 THYN1 IPO4 KIFBP HEXA GINS2 COX6C WDR48 SLC16A1 YWHAQ YARS2 ADAR DCPH1 TFIP11 HMGA2 DENR CKS2 WBP11 EIF3C LSM4 MAGOH ITGB1 SF3A2 CLPTM1 RAB10 UBE2V1 OSGEP MCM4 PRKAA1 C8orf33 CD2AP CAD RBM17 PLAA AGL MRPL48 HNRNPA0 LEMD3 NOP14 HMGN1 DNAAF2 APEH RPS6KA3 NELFB SRFBP1 EFTUD2 SUGT1 SRSF10 VDAC3 BOP1 SET FKBP8 DCUN1D5 GRHPR HNRNPH1 PARN MDH1 PSMB6 GNG5 GFM1 CTBP2 APRT NDUFA12 CAMK2D SAR1A SMARCC1 PSMB5 YWHAZ HSPA5 DDX39B PHF6 DDX17 MRPS5 UBE2O DCP1A GTF3C3 PYCR2 TSG101 SRM NOMO2 PGLS BUB3 MCMBP CKAP5 CHAF1A RPF1 RAD18 EIF2B1 H1-10 MRPS25 ANKFY1 GNE CLINT1 HNRNPR GATAD2B ADPRS SSR1 PDXP NCDN CTSA CCT4 ATP5IF1 MTOR PEBP1 TYMS PPA2 LMNB1 ISOC1 CCDC134 NUP42 TRAPPC4 DECR1 KDM1A UQCRC1 STX8 CUTA MED23 ACTL6A PLEC DDX21 NOP2 AMPD2 DDX46 NDUFA13 VPS35 HIBADH PTCD3 IDH3A TMEM70 TM9SF1 AP3M1 ADSL CHLSN MTREX SNRPG CCDC43 MYDGF GRWD1 NFU1 ZCCHC12 DIS3 SCAMP2 NRDC MRPL42 PPP2R5D RRM2 BAG2 METTL13 NAA10 MPI MRGBP ARHGDIA CTNNA1 ZRANB2 SACM1L MYO1B NDUFB9 ARL8A ARPC1A CHTOP PGAM1 PSMA7 ATG4B BAZ1A DBR1 MIX23 EDC4 ACTB MDC1 TMED10 CARS1 LIMD1 MANF CD59 EIF2S1 NCBP2 TRIP12 NSF AP1G1 RAB3GAP2 FKBP5 FASTKD4 CNOT8 PPIL4 DNAJC8 LMAN2L RPL4 TPM4 HARS1 RBM42 ZNF638 PDCD11 HNRNPAB AKAP8 ELAC2 RTRAF RBMX CCNK NUP43 PSMD6 DACH1 DDX54 ALG11 MED16 RPS10 SMC2 NMD3 ARPC3 FDPS AHCYL1 PRPF4 SF3B1 PSMD13 LYPLAL1 MRPS18B GSK3A POLR1E RTN4 HSPA4 COPS3 MRPL1 IARS2 CLIC4 YEATS4 PPP6R3 MOCS3 TPI1 MRPL58 ST13 HYOU1 DLST GMFB UTP15 RPS6KA1 ATP6V0A1 COA3 MRPL11 CFL1 TFAM METTL14 TRIR BCCIP TTC4 MAPK3 SNX5 ORMDL3 SRP54 SNAP29 LAS1L GTF2F1 ACSL3 FKBP4 VPS36 RAB14 STT3B CNOT10 TIMM44 ENO2 HMGN5 ALDOC PPWD1 RPS25 MTCH2 RPL8 MRPL38 SRSF6 NUSAP1 DYNC1LI1 RIC8A ATP5PD EIF3A DPYSL2 COPA UQCC1 SUGP1 C1D TOX4 MRE11 EWSR1 DNPH1 RTCB PGAM5 RPS8 LSM14A DAD1 DNAAF10 ANP32E IDI1 FBLL1 GTPBP4 MAGED2 DNAJA1 SON NDUFAF3 FASN MRPS31 PEPD HSPD1 POLE2 AIMP2 DHRS4 PGM1 AKR1A1 P3H1 RAB8A PHGDH DDX39A TOMM40 ABT1 IDH2 MAP2K6 RPL23A SRRT TMEM43 SAMHD1 DHFR HDDC2 TNPO1 KPNB1 ADH5 DUSP12 EIF4A1 RBM10 ALDH18A1 PRKAR2A LONP1 TSNAX TPP2 ELP1 CA2 TMEM38B RPS4X MCM6 TUFM PPIL3 HDAC2 ERH STUB1 NADK2 AIMP1 CHMP4A AARS2 NUP98 SARS2 ANKRD17 NCAPH UBAP2L TBL1XR1 NTPCR RSL1D1 SNX12 EXOSC1 AFG3L2 TXNDC17 MKRN2 SLC25A24 H1-0 TSLIG3B POLR2E HNRNPL PSMA5 EIF3D WDR44 KIF22 TIMM8B H4C1 RANBP2 RPL19 NAPA RAB9A PRDX4 HMGB1 IARS1 CC2D1A PSMD2 AP1B1 GMNN CBS EIF4EBP1 CFAP20 TARS1 SPAG9 YBX1 TSPO AIFM1 GET4 PSMD1 ISYNA1 ERAL1 THOC7 ACBD3 TMA7 ATG3 HNRNPM WDR77 PNPT1 MT-ND5 EPB41 FAU U2AF2 LAMTOR2 PSMA4 EPS15L1 NNT PPP1CC BOLA2B ACTR2 MARCKSL1 CELF1 TIMM9 CSNK2A2 MRPL23 DNAJA2 PCK2 TPP1 MAPK1 ANXA11 GINS1 BLVRB PDCD6IP CAPZA1 RIDA CYB5R3 RPS6 GSTO1 RPL31 ATP6V1A SNRPF PSMC5 RFC4 RPL37 PRDX5 PRMT1 CTPS1 CBFB MRPS11 NT5DC1 PPP1R12A NDUFA2 PCNP COPS6 HSPA13 RPE TPR LSG1 PLK1 RNPEP PELP1 SNRPD1 CALD1 ATE1 PES1 CIRBP PCMT1 FAM162A SRPRB PITPNB TMEM160 DTYMK SPTAN1 CD99 AP3B1 IPO5 CDK2 TMEM205 MYH9 MGME1 PMPCA GLG1 CMTR1 RRS1 EPB41L3 CPSF1 PNO1 AHSA1 PPM1G YBX3 PDE6D SRPRA RALY CNP DDX10 CNDP2 OXCT1 PITPNA ROCK2 ACTR1A PPP1R10 MSN DCTPP1 STMN1 PRMT5 EEF1E1 YARS1 FMR1 HELLS PPP3CA RRP8 IVD PHPT1 SNU13 VAMP7 DDX6 RPL14 NEK9 PURA EXOC7 P4HB MED15 DHX57 PRPSAP2 PSMD10 STAU1 CUL2 LMNB2 GPS1 ARCN1 RNF40 CCT7 NUDT10 GCLM TAB1 EIF4G1 PPP1R2 DDX18 PRPF31 MCM7 NUDT1 GGCT DPYSL5 GHITM DYNC1I2 NAP1L1 NKRF NUCKS1 VPS4A MAK16 NUDT5 PDCL3 GNL1 ABHD14B AIP DARS1 EDF1 FAIM TMED5 MIF ATXN2L BCS1L ETFB RPL35 TSLIG2 LTV1 OTUB1 CCT3 TBCE TIPRL POFUT1 TXNL4A GSTK1 NBN NPM1 HNRNPA3 TSR3 SNRPB2 TLE1 SCAMP3 QDPR RPS18 TXLNA DKC1 OARD1 UQCR10 EEF1D POGZ MRPL14 RPA2 MYG1 NUP93 THOC3 DDX55 LIMA1 DDT PPA1 UBE2R2 ZFR CSE1L AARSD1 MTX2 CDC45 CWC15 NISCH TBCD MTPAP H2AX TMEM115 PMVK IMPDH2 ABRAXAS2 MARCKS RPL5 RPS9 COPG1 COPG2 CCDC6 LSM14B NUP160 CFAP298 DAP3 COG4 CALU PDHB UTP20 HAUS6 SART1 PFDN1 COPS7A RMND5A SIGMAR1 CLUH FSCN1 POLR2H KIF2C MRPL47 PLS3 SYNJ2BP RPL18 PFN2 FBL ATP5PO A2M DNAJB11 FUBP3 VAC14 NDUFS5 NDUFA7 NCOA5 NLN WDR6 UTP11 DPM1 TMPO RSF1 CHMP1A MACROH2A1 MFAP1 PARP1 TMED1 CHORDC1 COX5A MTHFD1L RBFOX2 TCEA1 MRPL49 RAB6C ELP3 HNRNPA2B1 TAMM41 HMGA1 RPL15 UBE2V2 CAPN2 PARP2 SNX2 NOL9 NUDT15 ILKAP STT3A HMGB3 ZC3H11A GTF2F2 MRRF BZW2 UBE2N WASHC2C TMEM11 RNASEH2A RECQL NUMA1 YWHAB MRPL40 SZRD1 SNRNP40 PFDN4 S100A11 PTBP2 FKBP10 FXR1 SRRM2 MYL6 MRPL50 NUP54 ZFYVE16 PLCG1 USP39 PSMB7 CARM1 G6PD ZW10 AP3S2 PSAT1 AK4 NDUFV1 MATR3 RACK1 EXOC5 PSMC1 THOC2 GBE1 MOB1B BTF3L4 FLNB RPL27A PSPC1 CDC73 CETN2 SMU1 TIMMDC1 RNF214 NUP62 POLE ARMC8 MRPL46 PDE12 RPS14 ATPAF2 H2BC21 LZTFL1 TM9SF3 SARNP ZNRD2 PDXK IFT27 RPL9 NDUFS7 GCN1 GNA14 ATP5F1D COX4I1 UROD GGPS1 YKT6 GNL3L RANBP3 LTA4H PRKCI ACOT1 TRIM25 RPLP0 GPAT4 DDX23 YJU2 DNAJC11 UTP14A UBA52 NDRG3 UQCRB BMS1 H1-3 ALDH9A1 CSTF2 DHX40 VPS29 UBE2K GLRX3 NR2F2 PTPA QNG1 VAT1 CTNNBL1 ERLIN1 NOP9 DYNC1H1 EEF1A2 NDUFS4 NUP50 GEMIN4 MAPRE2 MRPL54 MGST3 SDHA SEC24B EEF2 PRRC2C GDI2 PPP2R1A DYNLT1 SAFB2 PAK1IP1 N4BP1 TUBB4B CTR9 EIF3H GSS PPT1 AP2A2 IDE LDHA BACC1 CKS1B GLUL RAB35 PICALM AP1M1 CYCS THOC5 PUF60 RRM1 LMNA RPL34 ATP5ME AP1S2 TERF2 KYAT3 DYNLL2 GLO1 ACTN4 AP2M1 CCT5 GTPBP1 MSH2 FUNDC2 STAT1 CGGBP1 PPIA SNX1 ZNF326 CFDP1 BCAP31 RPL36 CIAPIN1 PSMA2 MPST UCHL5 USP11 MCM2 SPAG7 YWHAH CCDC51 SPEN SEPTIN6 USP15 PLIN3 PUS7 ITIH2 TIMM13 PSMC6 RAB11A MRPL44 SUCLG2 PSMB1 TBC1D4 CLASP2 PAM16 SERBP1 SLC25A3 NECAP1 EMC1 RPS2 ARIH2 PABPC4 ETFA COPZ1 UHRF1 ELMOD2 COXFA4 RBBP4 PA2G4 CCT2 NUTF2 NDC80 CADM1 AK1 WDR12 MYO1E VPS25 DDX5 EXOSC6 PGRMC1 HMBS NAXE C11orf58 OGDH CLPTM1L FKBP3 GTF2I PYCR1 TP53BP1 GSN DIAPH1 DRG1 GINS4 VPS16 NUDT16 SNAP23 ENO1 INTS3 SMARCE1 ADI1 DCTN2 TBC1D13 PSMB4 SPCS2 STAG2 UPF1 PRDX3 ADSS2 TRA2A RHOA CDK5 EIF3G SNCA ENAH UBE2I RPS5 BRD3 STRAP THUMPD3 UGDH EPB41L2 NDUFA5 KDELR1 PPID HTATSF1 HAT1 EIF2AK2 BCAT2 MRPL24 ANAPC7 OGT CAPZA2 NDUFS6 STX7 HMGCS1 HADHB EIF3K EIF3M DDX50 MRPS22 PHB2 ALDH7A1 EEF1G RPL18A KHSRP RPS13 TMTC3 CDK4 CBX3 TPRKB RBM14 DRAP1 NUF2 GSK3B SGTA LIG1 CHMP2B THUMPD1 NDUFAF7 GDI1 BID GSTM3 RPS11 DNAAF5 MRPS9 FHOD1 MTDH CNN3 HM13 RBBP7 NDUFB5 CKMT1B TMEM33 CAT HSPA1B LRRC47 TMOD3 SRI RAB5A NIPSNAP2 IPO7 SMARCD1 NIFK NAP1L4 RCC2 SSU72 PRPF3 REEP5 ANXA2 LUC7L3 WDR4 CBX5 RBM8A TPD52 PARK7 NUCB2 BSG CTNND1 BAZ1B SNRNP70 IK AP2S1 TNPO2 TF NSFL1C HYPK HMGN2 THG1L RNPS1 SMARCA5 PDAP1 ALYREF GTF3C1 NAA50 ARF3 LLPH MRPS33 TBCB UGGT1 ALDH3A2 H2AZ2 RBM28 EIF4H CRKL GSTM2 MRPL21 PPIL2 IGF2R EPHX1 PRIM1 HECTD1 PCNA SFXN1 HLA-C ESF1 MPHOSPH10 GEMIN5 SEC13 C9orf78 SNX27 ALDH6A1 MRPL15 TST GOLGA2 HSDL2 POLD2 ERP44 MRPL41 RUVBL1 PSMG1 KIF5B ASPH NIPSNAP1 PMPCB SRSF11 LARS2 CAPN1 SUPV3L1 RPS27L NAE1 TTC1 MAP4 EIF3B ACAT2 EEF1A1 CHMP2A HEXIM1 CDC37 HSPB1 DDX27 TM9SF2 ME2 PPP1R14B RAP2C SNRPA1 SLC25A13 GLOD4 CCT6A PDLIM1 SPINDOC EXOC4 CTTN SERPINB1 NUDCD2 EIF2D XRCC6 EDC3 ANXA7 RBM39 DHX30 LSM2 SRP72 DYNC2H1 RPS15A LYAR RPL22 XPOT ELAVL2 MYH10 ACIN1 PANK4 PAICS RNF114 GCA H1-2 SF1 WDHD1 CHCHD4 PSMG4 BTF3 BRIX1 UBXN1 CHAC2 KHDRBS1 SF3A3 ATXN2 CCDC12 ORC6 MRPS10 DDX42 BRD4 GNAS H1-4 AKAP12 NVL CNOT1 TOP2B BRCC3 SMC4 NDUFA11 POLR2A AUH NUP210 POLR2J ATP6V1B2 BMI1 PITRM1 FANCD2 SEPTIN7 IBA57 SUB1 GOT2 CCDC22 KIF11 CHD1 SEC61B CUL1 WDR18 NOSIP NXF1 DUT UTP4 RPL30 LSM1 SAAL1 EIF3L AATF AAAS C1orf52 MRPL19 TALDO1 MTAP SH3GL1 RPS26 ETF1 MRPS16 POLD1 COQ8A PRDX2 NMT1 SCPEP1 IQGAP1 BROX APMAP PSMD12 COA7 PLS1 COPE SRSF7 ANP32A NFYC PGRMC2 PRDX1 RPL3 PSAP WASHC3 NOC4L XRCC5 ORC3 SCP2 CD276 XPO7 TBC1D10B ACOT7 MRPS7 EIF5 MRPS35 ADK TUBGCP2 FLNA UCHL1 HSP90B1 NDUFV2 UBE2G2 CHAF1B SRSF5 PDCD6 PRKCSH HDGF CD81 SLC2A1 SHMT1 HNRNPK PPP2R1B SMNDC1 RPL36A TATDN1 ATP5MG RRP12 CHERP RANGAP1 LDHB LARP4 VAPB UBR5 RPL7 XRN2 SF3B5 MTHFD1 SMC5 SNF8 BCAS2 DHX9 HK2 LCMT1 METTL5 KGD4 DNAJA3 ERP29 POLR2B SCRN1 USP5 COPS4 PDLIM5 ALG8 THOP1 KPNA5 RPS3A ASNS PDHX TRAPPC8 POLR3F NT5DC2 NDUFA10 ZPR1 ABCB10 EIF5A GIGYF2 CHCHD3 NFYB ARFIP1 APIP YWHAE SAE1 ZMPSTE24 TCP1 XRCC4 COPB2 ECPAS HIBCH GLYR1 GPD2 RPS17 BLOC1S1 ELOA AK2 CBR1 SEC22B SEC23A AP3S1 DPY30 POLR3E RRBP1 CHMP4B CDV3 TAF15 DNMT1 GPX1 PEX14 UBA6 BDH2 PDHA1 SEC63 LCLAT1 VARS1 SMARCB1 RNASEH2B HNRNPUL1 PTBP1 UBA1 VPS53 CLPP ARL1 HDAC1 LIN7C UNC45A GID8 PPP1R8 UBA3 RBM15 EPRS1 PRPF8 NDUFA9 SF3B6 ABI1 ARL6IP5 S100A13 RPL10A MAP4K4 PRPS1 WDR73 GFPT1 SCARB2 SH3BGRL HBS1L ZC3H14 NACA PTGES2 GAPDH ERLIN2 GLS UBE2M CLTC MLEC RTCA KRI1 TJP2 WARS1 DLD TPM3 VTN G3BP1 HMGB2 OSBPL8 PFKP KTN1 RPL7A GART SCAMP4 MAP2K3 RPL10 DR1 CCAR2 ZNHIT2 NCKAP1 GSR HSPH1 RCC1 HNRNPH3 AFP GOT1 UBE2A TKT DDX3X DDB1 PSMD3 MZT2B GSTP1 ERO1A U2AF1 UBA2 TUBGCP3 HACL2 FBXO22 RACGAP1 DDX1 HSD17B4 CALM3 GYS1 DCXR ABCE1 VPS33A POU2F1 PPIL1 SUCLG1 IDH3G SRSF9 ALG5 MESD PYGB SKP1 CNOT11 TP53 ACADM WDR26 STK26 PPP1CA BCAT1 AK3 SAP30BP TOR1A ATP2B1 RPS16 APEX1 RBM22 FNBP4 ZC3HAV1 NANS RPRD1A ACP1 CDC42 EZR ILF2 SORD DHX8 DNAJB1 EHD1 RUVBL2 CAB39 CKB UCK2 HNRNPC POLA1 SLC25A19 SEC61A1 CS RAE1 PAPOLA NOLC1 PSMD7 MTA2 HNRNPU SLC4A1AP FARSA TUBG1 UGP2 ATP1B3 GPHN ZNF207 H3-4 PKM FKBP2 POP1 BRD2 GLA NUP85 KARS1 NDUFS1 NOL8 PTPN23 WDR36 CNN2 MARK3 ZYX EXOSC4 ADNP NUP205 FEN1 EEA1 RBM34 CORO7 BAG6 UQCRC2 EIF4E RFC3 RPN2 SYNCRIP ATP6V1G1 EIF2A CUL4B TFRC MCM3 PHAX SUMO2 PPP2R2A ARF5 PCBP1 GOLIM4 TOMM34 LUC7L SPCS3 KCTD12 IPO11 TRIP13 NELFCD MSI2 PPME1 MRTO4 TAX1BP3 PPP5C PSME1 CLTB PSME3 MED29 SNRPB GALNT2 DVL2 GNG12 ARF6 TMX1 RINT1 RARS1 RPL11 PPAT RABGAP1 COPS2 GTF3C4 POLR1C ARL5B UBLCP1 ABCF2 GNAI2 MT-ND4 TACC3 SMCHD1 MTARC1 MEAF6 UNG DCUN1D1 UCHL3 TWF1 CLTA PHB1 PNN YY1 NAT10 RPL23 HNRNPDL CD2BP2 VAMP2 NT5C3B DNM2 PDIA3 MAPRE1 ALDH1B1 NDRG1 WDR3 PCYT1A RPAP3 GPX4 COX6B1 SLC12A2 TPT1 RAB4A NOP56 RFC1 PRCC NHLRC2 ABCB7 PSMG3 NIPSNAP3A TJP1 TIMM50 GAPVD1 HSP90AB1 RPL37A PWP1 BZW1 ATP2A2 PGK1 ARMC6 VAMP3 CPSF6 CTSB COPS8 RPS24 ATPAF1 SMARCA4 ARL3 PTMA WDR1 CRNKL1 NUDC GMPS SRSF3 PABPN1 NHP2 RBM5 PFN1 MAPK8 RPS23 HNRNPD LARS1 FHL1 CSTF1 GCC2 RBM23 VRK1 NASP MAP2K1 SEC23IP ALDOA UAP1 OSTF1 EXOSC3 PDCL SERPINH1 SEPTIN9 CSNK1E CHD4 SUMO3 ITPA MTHFD2 VPS4B AASDHPPT VTA1 OXSR1 UBQLN1 MRPS14 SCAF4 EMC2 PLBD2 NCBP1 SLC3A2 DHX36 PAPSS1 PYCR3 STOML2 ATP5PB PGD HNRNPF GLMN FAF1 RAB21 FKBP1A CNOT2 EEF1B2 HSPA9 BCL2L13 GNL3 EIF4B NARS1 TXLNG POLE4 CPSF2 CNPY2 FXR2 ATP13A1 BLMH CWF19L1 EIF4G2 PLOD2 PPIH PREB CALR ENSA SLX9 TFCP2 PRKDC XPO5 RDX ASF1A EIF3E CDK1 PRPF19 RPS7 MORF4L1 TECR EIF3J CPNE3 MDH2 SART3 CDK12 SCFD1 NOP58 COX5B DEK CARHSP1 HDGFL2 SNX4 EIF4A3 EXOSC7 CAND1 ACAA2 NSA2 DSG2 NUBP2 DUSP3 SEC31A TOP1 SMC1A KDM3B ZBTB10 XRCC1 VDAC1 RPSA DDAH1 TMBIM6 PSMC4 FANCI PSMD9 CUL5 PSMD8 THOC6 CCAR1 PRPF38A UBA5 RPS28 MAP2K2 ACAT1 PABPC1 GMPPA RPL13 AGPS LRPPRC GRB2 RDH11 NDUFB10 DIMT1 HMOX2 BANF1 CANX NCAPD2 VCP CAPZB OCIAD1 USO1 BCLAF1 SNX6 TBC1D15 TOP2A HNRNPUL2 SNRPE HP1BP3 ERI3 AMOT VCL EXOG PSMC2 TCOF1 EIF1AX DAZAP1 TCAF1 RBM4 SRSF1 PSMB2 DBN1 CEBPZ FAM120A DHX15 CLNS1A MDN1 CPOX ATP1A1 MRPS2 NOL10 POP7 SCRIB NUP214 CFAP100 RPL13A METAP1 FTH1 RABL6 ATXN10 COX14 LRRC59 NAMPT M6PR TMEM263 INA KPNA4 CCDC86 CAP1 ATAD3A TMED2 USP10 ABCF1 TP53RK SNRPD2 RRP9 ITSN1 ECH1 SMC3 ATP6V0C TK1 RAD23B SEC24A NIP7 SND1 DNAJC13 OAT IST1 SF3B3 RIF1 PSMA6 NUP58 KHDRBS3 UBTF TPM1 ECI1 CPSF7 PGM3 EIF3I NAA15 LMAN1 FERMT2 LRBA ADD1 PSMF1 KYAT1 CDC5L IMMT SUMO1 RAD21 PEA15 PPP3R1 IFT25 DFFA NDUFB8 LARP7 DDOST RPL28 IMPA1 TXN ARPC5L PSMA3 COPS5 SCAMP1 EXOSC8 NUP155 RPS12 IGF2BP1 PEX19 MT-CO2 RAB1B ATP5F1A SBDS RPA1 MAT2A PSMB3 EIF2S3 CISD2 KPNA2 SLIRP SF3B2 SLC27A4 POR SAFB PRPF40A ANXA5 RPS19 NONO ARPC4

Column: NIHMS1592411-supplement-1592411_SuppTable5.xlsx-Ext_Data_Fig_9h_-3-Unnamed_3
Genes (2133): NAE1 RPS12 PLD3 RBM12B CAND1 ME2 TSFM VAC14 BCAT1 RABGAP1 NCK1 NUP85 ATP5MC1 EPS15L1 NUP205 COG4 MSI2 YWHAZ PARP2 DNAJA3 RPL35 WDR6 SRFBP1 PRMT1 TP53RK TSLIG3B ARFIP1 DNAJC13 PSMA5 GRHPR CRNKL1 VIM DLST HELLS NDUFAF2 VPS16 AURKA RPS4X BRD2 MCM7 IARS1 HNRNPU MRPS2 PYCR2 PDLIM1 XRCC1 MPI GINS2 PSAP NECAP1 SNRPA NXF1 RRP12 SNRPE PSMG4 ZC3H15 EPB41L2 MCM6 CRYZ SPINDOC PABPC1 SH3BGRL3 SEPTIN9 NEK7 PELP1 KPNA4 ERLIN1 TALDO1 ERAL1 ENAH HMOX1 BTF3L4 HSPB1 ZFYVE16 PSMA3 TIMM13 NDRG3 EXOC4 MTCH1 PPP2R5D PPIF VPS35 PTGES2 CLPB M6PR UBA5 ATP5F1A SSB CKAP5 MTDH PSME3 RWDD1 CAP1 PRDX2 PKM PPP1CC ATP6V1D ATP1B3 GLRX3 PHGDH RPN1 DNAJC7 COPS7A ADNP PSMB1 SUCLA2 ATP5F1D MGST3 CDC45 MRPL19 IPO11 USP15 SRSF3 RRM2 CLPTM1 ELMOD2 BCS1L LSM4 GRSF1 ATG3 PANK4 ZC3HAV1 PLCG1 CHTOP BCAT2 TXNDC12 PRDX4 GLOD4 PSMC2 PPIH NISCH RABL6 RANBP3 ANAPC7 LARP4B TRAPPC4 NAT10 NOL8 SLC25A6 CKB PCBP2 RTN4 GPD2 CARS1 RNF214 RBMX API5 GPX4 GABPA KDM3B HNRNPM UBA1 DDX39B PPP2CB HAGH MACROH2A2 GDI2 ALDOA NUDC DCXR IRS4 CALR SF3B5 PSMD2 RRM1 RPS15A FTH1 VTN EXOSC2 DACH1 GOLGB1 TIMM8B IWS1 ECH1 ABCF2 EMC7 AFG3L2 SKP1 MORF4L1 DEK NDUFA11 PCK2 RFC1 PITPNA HSD17B10 PRPF40A ARF6 DNAJB6 DFFA U2AF2 GSK3B GDI1 VAPA HSPA13 PSMD7 RPL5 PNPT1 LONP1 MRPL50 KARS1 NUP214 RDX RCC1 FBLL1 ACO2 RPLP0 TRA2A SNRNP40 PSPC1 NUSAP1 DHRS7 NAMPT METAP2 GLUL ABCF1 EIF3K SNX4 CCT6A SNRPD2 MRPS7 SEC23B LRRC59 RPS7 MTHFD1L MRPS18B MT-ND4 TACC3 COX5B UAP1 HNRNPK LSG1 ENO2 STAG2 RNF20 KIFC1 KDELR1 SRSF11 NOL10 CAPN1 PLOD2 CFL1 ERLIN2 EDF1 ARL8A SAAL1 MZT2B ITGB1 SYNJ2BP TACO1 MRPL11 GNE EHD1 TUBG1 DDX1 FASN AMPD2 PSMA6 BLMH PPAT WDR44 NUP98 UTP6 EIF4E LUC7L MCM5 RPL23 ACTB EMG1 RPL13 CLTC FSCN1 VPS53 CSTF1 NCAPH TMEM38B RMND5A GANAB ASF1A MIF CUL1 PLAA COPS6 NDUFA12 RPS10 EIF6 PRPSAP2 ISOC1 TXN DKC1 XPO7 ATXN2 NBN SRP68 AP2A2 LARP4 GPI BCCIP CLPP PSMD3 DLD GSK3A MARK3 TTC4 SIGMAR1 TP53BP1 PRKDC THUMPD3 ATL2 STT3B RBM39 MRPL42 SH3GLB1 SUCLG1 RALY PSME2 PSMD9 DNTTIP2 SF1 HM13 MAT2A HUWE1 TATDN1 PEX19 DNAJA1 DRG1 EEF1A2 PTBP1 NUDT5 EPB41 FLII SLC16A1 PRIM1 POU2F1 XRCC6 ZNF207 CYCS LUC7L2 TARDBP MAPRE2 DHX8 NDUFAF7 GGCT TM9SF3 IGF2BP2 ILF3 XPOT SEH1L CIAPIN1 SPCS2 SMC4 DRG2 PSIP1 COPS7B RPL9 METTL5 UBR4 TOP1 LSM1 GSTK1 BCLAF1 POLR2B RSL1D1 SEC31A CARHSP1 NUP133 PSMD11 AARS2 NAA10 PPP1R8 RPAP3 MKRN2 ITIH2 ATP6V1B2 SERPINB6 SCAMP2 RCC2 SNAP23 FLNB TPM3 GFM1 TM9SF1 CTTN RPF1 RPL32 MRPS16 MDN1 CCDC86 AKR1B1 PHB1 GNL3 S100A11 RPS8 BAZ1B TOX4 SND1 FAU PRKAR1A ANP32E CAPZA1 PSMA7 SPAG9 ABCE1 SNAP29 PSMB7 AP3S2 SART3 RAD23B PEA15 RPP25L NT5DC1 FXR1 HTATSF1 RRP8 VCL HMGA1 WDR4 KIF5B MARCKS ATP5ME FAIM PGM1 SCP2 POLE SRSF1 DHX36 PPP2R2A NDUFB5 RPA1 RPS6KA3 TMEM223 HADHB SERPINH1 USP7 AK3 EXOSC10 CRKL TAB1 MANF CDK12 EEF1G GTF3C3 GOLGA2 BAG6 BAX EIF3H DDAH1 NUP160 SMC2 RCN2 PLK1 SNF8 PPP2R1A SCRIB CCT7 CYB5B ATP6V1G1 CTBP2 ABCB10 DNAJC9 CHMP2A PRRC2C NDUFA2 UBR7 SMPD4 RFC4 MAP2K1 CPOX YARS2 OGDH MRGBP EIF3I DHPS MPHOSPH10 ARL6IP5 AP3B1 DDX27 TBC1D15 MRPL48 NDUFA6 KHDRBS1 RPS2 ZCCHC12 COPA RNF40 PDCD6IP ATP13A1 POLD1 DDX19A SCFD1 PAFAH1B1 CTR9 NMD3 THOC2 YWHAQ ATP2A2 YWHAE POP7 PSMD10 WDR1 CCDC47 EXOSC7 DDX17 DIABLO CGGBP1 AHNAK ARL3 ACTR1A ZMPSTE24 NIPSNAP3A POLR2A ARMC8 CDC37 VPS4A LBR BAG2 YBX1 RRAS2 RPL26 TMEM43 C1D TAGLN2 PSMD1 CBFB SRSF7 MRPS10 METTL1 HNRNPC USP39 TMEM115 ATP6V0A1 TFCP2 PFKM NHP2 GLYR1 RDH11 YWHAB NDUFA7 AP1S2 HNRNPD SNRNP200 CLNS1A PGRMC2 PDS5A TUBGCP3 GMFB RPS15 ST13 ARPC1A EIF3A MCMBP GLG1 ARL5B GPHN ARMC6 SMARCC2 UBE2L3 KPNA5 SUGT1 GLA DCTN1 POLR2L LEMD3 RBM10 PAPSS1 NDUFS1 TIMM9 THOC3 EMC6 RBM28 SLC25A17 CLINT1 SAR1A ERI3 CTNNBL1 NSF BDH2 MYL6 PSMA4 MTOR RBM42 NOP14 EIF2S1 IMMT AGPS IDE DBR1 WDR18 NDUFS4 SLC7A5 CHD1 IFT27 PSMD13 RAD18 CORO7 FUBP3 VPS29 RBMXL1 MIX23 HMGA2 HNRNPA2B1 SDAD1 PTPN11 TPM4 DYNC2H1 TOMM22 RPL35A TMPO CWF19L1 CDC27 GYS1 MKI67 NEFM SNX1 GSR NUBP2 N4BP1 GCLM CAD DHCR7 AKR1A1 AIP COPS8 DR1 NANS PAK1IP1 PTRHD1 ATG4B NSUN2 GAPDH PPA2 PURA LYPLAL1 VRK1 PDHA1 ARF5 MAP2K2 CHCHD3 DUT RPL6 LIMD1 EIF3F RPN2 RTCA CAT S100A13 RPL36A ERH PPIL4 FDPS COPZ1 ACLY VAT1 CD2AP COX14 HSD17B4 TOMM20 EXOSC1 LYAR AGL MSH2 ZRANB2 DDX5 UBAP2L PCBP1 METAP1 TSG101 ACADVL AP2S1 RAB35 NOMO2 SUPV3L1 CCNK NDUFB9 USP1 ARPC5L IPO7 PSPH KDM1A CWC15 BZW1 GSTO1 PSMB3 MYH9 CDKN2C SNRPB POP1 HSDL2 ACTL6A LDHB SLX9 ORC3 MCM2 GSS CDK4 EIF4EBP1 MDH2 MAP2K6 VPS4B SCAF11 TYMS CCT4 CLTA SMARCE1 KCTD12 SMU1 GCC2 RAB2A FHOD1 LDHA HMGN1 CNOT10 HMGN5 LARP1 RPL24 UBR5 QDPR HSD17B12 TPM1 TMX1 GFPT1 TSNAX NOC4L SARS2 EIF3C NUDT10 EIF3D CNDP2 KHSRP FMR1 NAA15 RPS23 TNPO2 DDX6 SMARCB1 UBQLN1 CYB5R3 STX8 TXLNG HMGN2 RPL10A RUVBL1 CCT8 DAP3 FHL1 NCDN GHITM NCBP1 UBE2Q1 DSG2 IFT25 NOP9 SF3A1 SUMO1 TBCA FAM50A ATL3 SNX6 THOC7 LMNA EIF4H MRPL22 UQCR10 AKAP12 PITHD1 DAZAP1 POLR1E PPP2R5E SEPTIN11 NUDT1 ORMDL3 RAP1GDS1 MRPL53 PNO1 OXSR1 NMT1 HDAC1 SLC25A3 SNRPF CHAF1B SUMO2 GEMIN5 VAPB CHCHD4 APEH DPYSL2 MTAP PPP1R2 DDX18 GET4 UHRF1 MAP4K4 RPL34 PSMD12 QNG1 RPS28 SDHA THYN1 DYNLL2 PEPD PRPF38A PPM1F UBE2C MCM4 ATP5PB SPEN DDX54 NUCKS1 KTN1 FLNA ECPAS MYG1 LSM14B HAUS6 ARF3 ANKRD17 PLEC NUP54 XRN2 CHID1 OSBPL8 ETFB MRPL21 SSR1 CTPS1 TIPRL TP53 RACGAP1 STUB1 POLR3F GTF3C1 CPSF6 SF3B1 CETN2 SH3GL1 PES1 LSM3 MED15 CBX5 IKBIP SFXN1 CLPTM1L BCL2L13 SNRPD1 HNRNPH3 CD99 DCP1A RPL28 ILF2 ARL2 GART CCAR1 NOP2 SMC3 PRP4K TUFM GTPBP1 TECR DTYMK SCRN1 PDCL CAPZB ARPC3 GTF2I QKI ZNRD2 KIF2C NUP210 CFDP1 BLOC1S1 GNB4 TCOF1 RPL37A NCBP2 DIMT1 DYNLT1 DDX50 NOC2L PA2G4 THOP1 MTCH2 IPO4 BCAP31 PWP1 SART1 NACA PDXK UNG WARS1 EIF3L PPP2R1B CSDE1 CDC73 HSPBP1 TMEM11 EEF1D RAB5A MED23 TCEA1 ERP44 TWF2 GLS ZNF638 ATXN2L CKS1B CHMP4B RPL36 GOLIM4 TM9SF2 GTF2F2 ZBTB10 TSR2 NDUFS7 SEC61B TXNDC17 AP2M1 GGH ATE1 TTC1 TPD52L2 UBE2O COPS5 MLEC UQCRB TMED5 CUL2 MRPL49 TMTC3 NFU1 PSAT1 CHORDC1 MRPL14 UCHL5 FAM162A CADM1 GPS1 SUCLG2 PABPN1 DUSP3 LARP7 SZRD1 TMA7 HMGB3 CPNE3 DARS1 ECHS1 BOP1 TCERG1 EIF2A PSMD6 MRPS23 PTGES3 SNRPD3 RAB24 RBM25 CAPN2 EEF1B2 HSPA5 RAB3GAP2 STMN1 UQCRC2 BPNT1 SHMT1 CHAF1A INA NDUFS6 ADSS2 MRPS25 UBA3 G6PD CAB39 FBL OTUB1 ACBD3 CLIC1 CAPZA2 CACYBP SAP18 NHLRC2 COTL1 CCT2 PAM16 ATP5F1C RPL7A METTL14 EXOC5 SERBP1 DMAP1 KPNB1 COX5A EIF5B ROCK2 PDLIM5 GTF2F1 RAE1 GBE1 LCMT1 TRNT1 NUP107 ANXA2 DNAJC11 SRRM2 PSMA1 DVL2 ZC3H14 G3BP1 NDUFA5 PDCD6 TPP2 PITPNB PCYT1A NUDT16 HEXA ATP1A1 TBCB KPNA3 HSPE1 DPM1 TRA2B FIS1 IPO5 TMED10 NDUFV2 SNCA FTO CTSB GAR1 MED29 UBE2N RPA2 HADH OLA1 RPL18A COPS4 DDB1 PRKAA1 MTA2 YEATS4 ABI1 OXCT1 EIF4G2 MRPS22 ARL6IP4 NOL9 GYG1 MRPS5 SCARB2 NUCB2 CHLSN CS DYNC1H1 GOT1 NEK9 PGAM5 TXNDC9 RRBP1 PPWD1 NDUFB10 NOLC1 HIBADH PNN ITSN1 PYGB TRIM25 MYO1C GNG12 SLC25A11 MDC1 AARS1 CNOT1 NDUFB8 DNAJC8 DYNC1I2 CNN2 ACP1 STRAP TFAM SF3B2 RFC3 RNPEP DNM2 NOP56 RANBP2 MRPL23 SRP14 HP1BP3 C1orf52 ANXA11 RPL27 CNOT2 SMNDC1 GINS4 U2SURP SEC23A COX6B1 TPR RBBP7 EXOSC4 EXOC7 SMARCD1 NUMA1 SAMHD1 GLUD1 BSG CCNB1 CALD1 TMBIM6 PLBD2 KPNA2 PDIA4 MRPL47 CD276 SNRPB2 RHOA EWSR1 SBDS CUL4B CCT5 WDR46 MAPK3 ATXN10 PMPCA KRR1 ABHD14B CSNK2A2 C11orf58 POLRMT MIA3 TNPO1 PRPF6 YY1 FKBP8 CEBPZ STAU1 RPS18 TRIM28 ENO1 AATF EEF2 TELO2 TRIM33 SLC25A24 COX6C SEC63 EEF1E1 PFAS COXFA4 SCAMP3 MAK16 SRI EXOSC3 PTCD3 NDUFV1 IBA57 MYBBP1A TF ATP5IF1 MRI1 SLC2A1 DNAJB1 SARNP CUL3 DDX21 RBM34 ADK KIF22 DNMT1 RBBP4 GALNT2 LRRC47 PPIL2 PMPCB PPP5C EXOG SRRT COX7A2L PPA1 H3-4 DENR TUBA1C NDUFS5 SAFB2 CCDC134 CTNNA1 MRPL45 DAG1 MCTS1 RAB11A AP3S1 CCDC43 HDAC2 NUTF2 MAPK8 SHMT2 SNRPC ILKAP CNPY2 RPF2 HMGB2 MRPL24 TLE1 EPB41L3 EDC4 NKRF FANCI SF3B3 ASNS AAAS USP5 ZC3H11A PEX14 RPL21 SRSF2 RBM4 THRAP3 DHX15 PLS1 OPA1 CTNNB1 EIF3E NCLN ACAA2 ZNF326 PITRM1 PFN2 HNRNPF DSTN MCCC2 IDH3G EXOSC8 SEC24B PSMB6 PRPF3 CLIC4 IK ELP2 PPP4C ALG11 DECR1 AKAP8 VTA1 ATP5F1B POLA1 DNM1L TFIP11 PFN1 USP9X SGTA NCOA5 KGD4 MRPS14 GOT2 MCFD2 PEBP1 HSP90AB1 NOSIP ATP5PO WDR26 TMEM160 DDX46 UBA52 FERMT2 ATP6V0C ADH5 OSGEP WDR5 FKBP5 RAB8A TXNL1 SSRP1 MAGED2 EIF2AK2 LIMA1 VAMP3 THUMPD1 POGZ HNRNPUL1 WDR12 RPS9 IPO9 TMOD3 DUSP12 NIP7 GMPPA BZW2 PPID STIP1 HNRNPH1 CHMP1A PLIN3 USO1 PPP1R14B TMEM70 POLR2H LMNB2 SYNCRIP PSMA2 VDAC3 LAS1L ACOT7 PPP1R10 RBM23 FXR2 CHERP SRSF6 STX7 RBM15 MRPS9 MRPS33 YARS1 RPL38 VPS36 HMGB1 SMARCA5 RNASEH2B VCP CELF1 HYPK RBM27 PAFAH1B2 RIC8A PUS7 XPO1 ATP2B1 NOP58 TBCD RBM17 TWF1 NDUFA10 ANXA7 SMCHD1 LSM2 SRSF5 BAZ1A TBL3 WDHD1 LAMTOR2 CCT3 LAP3 H1-0 SSR4 VDAC1 RPL27A DCUN1D1 SMC1A TPT1 CORO1C TERF2 SAP30BP NARS1 CSNK2A1 SPTBN1 DBN1 ERP29 TBC1D10B CARM1 HIBCH VPS25 IDH2 HDDC2 LUC7L3 SMARCA4 RPL15 LCLAT1 PICALM HMOX2 RPS6KA1 STAT1 PSMC3 POLE2 PRPF19 TMED2 RPL18 METTL13 POLD2 BRCC3 UBE2R2 TXNDC5 NSFL1C EIF4A1 RAP1B AIFM1 HACL2 TPI1 ANP32A PCNA AP1M1 SIRAL1 FAM120A HDGF MYH10 ENSA TJP1 NAP1L1 TUBGCP2 TIMM44 TPP1 MTPAP ACTR3 SRPRB QRICH1 STRBP ZNF280C DPYSL5 GLO1 MRPL15 UQCRC1 UBE2V2 PGM3 LMAN2 P4HB DCPS EIF1 H2AC20 CCDC12 DNAJC3 DNAJB11 AMOT WDR48 TCP1 NDUFA13 FKBP4 ATP6V1A UBA6 ALDH18A1 DNAAF10 NDC80 EEA1 HECTD1 RPL7 APMAP UBE2A ELP3 SCAF4 PPP1R12A DCTPP1 RPS24 FKBP3 TOP2A CHD4 PTBP2 PDXP DDX42 CDK2 PSMB4 TRIP12 OGT TK1 ATAD3A AIMP1 RAD21 RBBP5 RPRD1B COX4I1 ACTN4 SLC35B1 UBA2 WDR73 MRPL54 IDH3A CNP FAF1 CUTA SEC13 SRP72 PRMT5 PFDN4 LARS2 EIF3G ETF1 FARSB NUCLEOLIN SLC25A19 ADSL MRTO4 LMAN1 FKBP2 POLR1C SNX12 VAMP2 UCHL3 HSPA4L SNRPG MRPL40 MTHFD1 PPP3CA PTPN23 TOP2B DERL1 DYNLL1 TMEM33 PGM2 DDOST TRAPPC8 NPLOC4 MRRF PNP PDAP1 NSA2 PSMB2 ACAT2 TJP2 SEC24A DRAP1 AIMP2 APEX1 SEC23IP DDX55 PSMG1 FKBP1A GNAS PARP1 MACROH2A1 TARS1 HNRNPAB SACM1L RPL17 MRPS17 PPM1G ALG8 PCNP TMEM230 KLC2 POLE4 GCA H1-2 RAB6C TPRKB DDX3X CNN3 GLRX5 EIF2D TLE3 GRWD1 PDHB HNRNPA3 GTPBP4 RPS21 DHX57 IQGAP1 NVL PDCL3 LARS1 KRI1 PPP3R1 NUF2 ALDH7A1 ACADM PSMC5 MAP2K3 EEF1A1 SEPTIN7 RPS16 PHF6 SON SLC12A2 MSH6 BUB3 GPX1 MPST IGF2R TBC1D13 ARCN1 GNAI2 GSTM2 DPY30 DHX9 C9orf78 RECQL PSMC1 DCUN1D5 GEMIN4 SCAMP4 PRPF31 VDAC2 COPG2 NTPCR NUP155 UTP20 CIRBP YJU2 AGK SEPTIN6 TPD52 ISYNA1 NT5DC2 HMGCS1 AUH P4HA1 FNBP4 RRS1 RPL12 TFRC CHMP4A DYNC1LI1 NUP42 EPN1 RPL37 WDR3 SERPINB1 BID RPL8 NPM1 STT3A EIF4B PPIB CSTF2 SRM XPO5 PPIL3 CHMP2B MARCKSL1 SET UBLCP1 TUBB4B MAP4 FBXO22 CLTB NCAPD2 NUDT15 RANGAP1 TBCE MRPL38 CAMK2D THOC5 RSF1 EIF2S3 YKT6 AHSA1 PDIA3 EXOSC6 THOC6 CCDC22 UROD A2M RPSA NUP93 SUPT5H NFYC YWHAH OSBP EBNA1BP2 MATR3 RPS3A TXLNA MT-ND5 CSK SMC5 MTMR1 ARIH2 LSM14A AP1G1 GAPVD1 MTHFD2 MYO1B APOA1 CUL5 H1-3 ATP5MG MPG H2AZ2 SLC25A13 TSR3 LMNB1 GNL3L PRKCI UTP15 MRPL44 ABT1 MYO1E UNC45A GSTP1 BRD3 PAF1 FUBP1 CISD2 SNRPA1 ORC6 MRPL10 AK2 UBE2I CDC5L GINS1 LTV1 ANKFY1 GLMN PRKAG1 PRDX5 EZR PDE6D OAT HSPA14 ESF1 PPIA KHDRBS3 COPB2 EMC1 ALDOC RAB4A PRDX6 PPP6C SMARCC1 RAB1B SEC22B PFDN6 RUVBL2 BRIX1 GMPS SOD2 MEAF6 RNF114 RARS1 NDUFAF3 ANXA5 CCDC51 HADHA MRPL39 EIF4G1 ATP6V1E1 PYCR1 TAMM41 RPL19 EIF4A3 PHPT1 H1-4 SORD PDCD11 RPL11 CPSF2 NAPA LRPPRC BROX CDV3 NIPSNAP1 HNRNPL RAB10 ACOT1 CNOT8 DDX39A PPME1 ADD1 PTMA SLC4A1AP MRPS35 ASPH RPS27L MAPRE1 SPTAN1 TXNRD1 AP1B1 SAFB AASDHPPT IRF2BP2 TST RBPJ HSPA4 PSMF1 PTPN1 LYPLA1 WDR36 ACTR2 PAICS LZTFL1 ZYX TOMM40 GIGYF2 KIF11 PFKP SPAG7 RPL10 RAB9A SRP54 TKT HLA-C TOR1AIP1 IVD RANBP1 NUDT21 TIMM50 CD59 RPS13 SCPEP1 MAPK1 RBM5 DDX10 ZFR CFAP298 RAB14 RFC5 BCAS2 SH3BGRL RNASEH2A PGD EIF2S2 EFTUD2 UGGT1 DNAAF2 TAF15 TAX1BP3 MAGOH GID8 PRPS1 RPL14 RPS5 MRPL41 ACAT1 SLC3A2 RPL23A RINT1 CLASP2 RAN NRDC EIF5 AK1 CAPRIN1 HMBS SNX5 VPS26C POFUT1 TSPO EDC3 TRIP13 COPS3 IST1 SCAMP1 DDT SEC61A1 EIF5A NAA50 RPS25 AHCYL1 ANXA6 NDRG1 MCM3 SRSF9 ELAC2 XRCC4 DBNL UBE2K NPEPPS CD2BP2 OGFOD1 SLIRP AKAP8L TIMMDC1 HNRNPUL2 NOL6 GTF3C4 CC2D1A SF3A3 FARSA HNRNPR PPP1CA SAMM50 GNA14 NUP50 NCKAP1 AAR2 STX5 MRPL46 MTX2 HNRNPA0 BRD4 PSME1 RBFOX2 EIF2B1 SDHB ARPC4 PRPF4 RPS19 UBTF DIAPH1 HSP90B1 PPT1 JAGN1 OCIAD1 RAP2C BLVRB PARN SNX27 LLPH HSPH1 GNG5 PAPOLA GINS3 ECI1 IMPA1 ATPAF2 SF3A2 ACSL3 UBE2M RBM22 PPIL1 MOCS3 PDIA6 FKBP10 IDI1 ELAVL2 PGLS RPRD1A MTARC1 NONO WDR77 PUM1 ADPRS XPNPEP1 BMS1 MRPL1 NLN PRCC CCDC6 MOB1B ELAVL1 HEXIM1 ALDH6A1 RPL22 DHX40 RPS14 UBE2G2 PRMT3 SUPT6H LIN7C UCK2 NUP62 G3BP2 EMC2 AFP DCTN2 PARK7 RFC2 GMNN GSN RPL4 PSMC6 LIG1 HK2 PSMB5 HBS1L PPP6R3 FEN1 GATAD2B AQR STOML2 THG1L EPRS1 RPL30 DNAJA2 TMEM205 DCTN4 MRPS31 MMGT1 SYAP1 USP11 TMED1 ZW10 IARS2 ALG5 MED16 PRKAR2A PGK1 ZNHIT2 APRT UTP14A TSLIG2 UPF1 ZNF629 POLR2J HCFC1 PHAX CDK5 MSN DAD1 BANF1 SUB1 ZC3H4 NAP1L4 PLS3 RPE IMPDH2 PHB2 HAT1 ALDH1B1 PABPC4 CANX EIF3J SNX2 HSP90AA1 VAMP7 DIS3 SNRNP70 COPG1 GGPS1 NUCB1 PREB LRBA ARHGDIA RAB21 NASP CPSF7 ACIN1 DHRS4 PRPF8 MDH1 USP10 NFYB RPS6 PKN2 POLR2E HSPA9 MFAP1 RRP9 OARD1 PMVK AP3M1 AAMP FANCD2 NUDCD2 PCMT1 RAB1A ADAR MRPS11 REEP5 CDC42 SSU72 PSMC4 ALYREF H2BC21 RPL13A HSPD1 ADI1 CPSF1 C8orf33 ALDH9A1 COPE UGP2 TOMM34 PFDN1 INTS3 EIF3M PSMG3 PSMD8 PUF60 NR2F2 CDK1 RPL31 CYRIB RPL3 AHCY EPHX1 ATPAF1 UCHL1 PGRMC1 RNPS1 ABCB7 RORA HYOU1 TOR1A H2AX PRKCSH TLN1 NUP43 APIP PRDX1 PAK2 PYGL UGDH SUMO3 MED4 EXOSC9 UBXN1 TBPL2 SAE1 PDE12 XRCC5 ARPC2 VPS33A LMAN2L GNL1 ETFA ATP5PD TBL1XR1 H1-10 WBP11 CTSA TBC1D4 SUGP1 TXNL4A CALU CSE1L EIF3B RRP1 IGF2BP1 CTNND1 NNT CKS2 SPCS3 DLAT PDHX DDX23 RPS11 OSTF1 NDUFA9 RIF1 LTA4H PSMD4 PPP1CB FUNDC2 CD81 GRB2 HARS1 COPB1 ALDH3A2 SLC27A4 CHAC2 MTREX BTF3 ARL1 CFL2 PRDX3 GSTM3 NSL1 TRMT6 ATIC PAFAH1B3 CA2 ITPA MT-CO2 FASTKD4 YTHDF3 COA3 COPS2 DHX30 POR RBM12
